Paper: PMC10953090
Source: Rummagene, which extracts columns of genes from supplementary tables. Genes are given as human symbols even where the study used another organism, and not in the table's order.

Column: 13018_2024_Article_4653.nxml-Table_1-Name
Genes (5): PTPRC, ITGB1, CD34, CD44, THY1

Column: 13018_2024_Article_4653.nxml-Table_3-Gene
Genes (6): BMP2, SORT1, SPP1, DLX5, NGFR, BGLAP
